Source: Rummagene, which extracts columns of genes from supplementary tables. Genes are given as human symbols even where the study used another organism, and not in the table's order.

Genes (7): C2, C3, C4A, C5, C6, C7, C9
Column: sj-pdf-1-son-10.1177_23779608241274531.pdf-7-Unnamed_0; sj-pdf-1-son-10.1177_23779608241274531.pdf-7-Unnamed_1

Paper: PMC11329905
